Gene lists read by software from the paper's tables and supplementary files (Rummagene). Names were converted to human gene symbols, whatever the organism studied; row order is not kept.

Genes (12): CCR2, CD68, CX3CR1, EMILIN2, GDA, HP, MRC1, P2RY12, PTPRC, SELL, SLC2A5, TMEM119
Column: ijms-23-02509.nxml--Surface_Marker
Caption: Recently, new specific biomarkers (**Table 1**)  Specific surface markers for microglia and bonemarrow-derived macrophagesCD11bCD45CD68CD206CCR2CX3CR1SALL-1TMEM119SIGLEC-HP2RY12SLC2A5FCRLSGDAEMILIN2HPSELL

Paper: PMC8910233
